Paper: PMC12307094
Gene lists read by software from the paper's tables and supplementary files (Rummagene). Names were converted to human gene symbols, whatever the organism studied; row order is not kept.

Column: ADB-30-e70070.nxml-TABLE_1-Pval_fisher
Genes (10): CDK11A, FGGY, FN1, GLMN, MUC5AC, NISCH, PPP2R2C, SLCO4A1, SSBP4, TMEM171

Column: ADB-30-e70070.nxml-TABLE_2-Frac_with_rare
Genes (8): FIZ1, FOXK2, MADCAM1, MOGAT1, OR52D1, OXGR1, RETSAT, ZDHHC11B

Column: ADB-30-e70070.nxml-TABLE_3-Gene
Genes (27): ALDH2, ARF3, CCHCR1, CFHR3, CMYA5, CNTNAP3, D2HGDH, ESRRA, EZH2, GALNS, HELZ2, KDM2B, LRRK1, MINDY4, MMP27, MRGPRX2, MT1A, MYH9, MYOM2, OR4L1, PSMG4, PSPH, RAB36, REPIN1, ZFP2, ZNF45, ZNF683

Column: ADB-30-e70070.nxml-TABLE_4-Gene
Genes (26): AHNAK2, ALDH2, ALPK2, ATPSCKMT, CCHCR1, CFHR3, CMYA5, CNTNAP3, COLEC12, CR1, ESRRA, EZH2, GASK1A, KNDC1, LAMA4, MRGPRX2, MT1A, MUC17, MYOM2, OBP2A, OR4L1, REPIN1, SPAG11A, TAF4, ZNF45, ZNF683

Column: ADB-30-e70070.nxml-TABLE_5-Gene
Genes (21): ALDH2, ALPK2, ATPSCKMT, CCHCR1, CFHR3, CMYA5, CNTNAP3, COLEC12, CR1, ESRRA, EZH2, LAMA4, MRGPRX2, MT1A, MYOM2, OBP2A, OR4L1, REPIN1, SPAG11A, ZNF45, ZNF683

Column: ADB-30-e70070.nxml-TABLE_6-Gene
Genes (23): AHNAK2, ALDH2, ALPK2, ATPSCKMT, CCHCR1, CFHR3, CMYA5, CNTNAP3, ESRRA, GASK1A, HELZ2, LAMA4, MRGPRX2, MT1A, OR4L1, PABPC1, PSPH, REPIN1, SPRR1B, ZFP2, ZNF45, ZNF683, ZNF83
